Paper: PMC11534762
Source: Rummagene, which extracts columns of genes from supplementary tables. Genes are given as human symbols even where the study used another organism, and not in the table's order.

Column: Table2.xlsx-DDE_grp1_on_grp2-Gene
Genes (403): ABCA4 ACP1 ACSL6 ACSM3 ADAM28 ADAMDEC1 ADAMTSL4 ADAP2 ADD2 ADGRG6 ADIPOR1 AGO2 AHSP AIFM2 AK9 AKT3 ALAS2 ALDH1L1 ALOX15 ALPL AMFR ANK1 ANKRD6 AP4S1 APBA1 ARHGAP42 ARL4A ART4 ASB11 ASCC2 AUH AVPR2 BABAM1 BACE2 BCL11A BCL2L1 BHLHE41 BLVRB BMP2K BNIP3L BPGM BSDC1 BSG C16orf86 C1R C2orf42 C5 C8orf88 CA1 CA2 CA3 CA4 CA8 CALCOCO1 CASS4 CCNDBP1 CCNI CCR3 CCR6 CD177 CD1C CD300LD CD36 CD44 CD52 CD55 CDH2 CDH20 CDKL1 CDR2L CEP170B CFB CISH CLEC10A CLEC6A CLIC2 CLPX COL17A1 COL4A6 CPLANE1 CR1 CR1L CR2 CRACD CREG1 CTSD CTSE CXCL16 CYP27A1 CYSLTR2 DCAF12 DCLRE1A DCSTAMP DCUN1D1 DECR1 DEFA3 DMTN DNAI2 DNAJC6 DPEP3 DSC2 DSC3 DYSF EBF1 EDN1 EGLN3 EIF1B ELOB EPB41 EPB42 EPN2 EPS8 ERMAP F5 FABP4 FAM204A FAM89A FAR2 FAXDC2 FBXO44 FBXO7 FBXO9 FBXW2 FCGR1A FECH FEM1B FGB FGD6 FKBP8 FN3K FNDC10 FOXO3 FOXO4 FRMD4A FTL FXN G0S2 GABARAPL2 GADD45A GAPT GAREM2 GATA1 GDE1 GFPT2 GGT5 GLRX5 GMDS GMPR GOLGA6L10 GPATCH11 GPR160 GPX1 GPX4 GRAMD1C GRAMD2B GSTO2 GYPA H2AC25 H2AC4 H2BC12 H2BC5 H2BC6 H3C10 HADHB HBM HDAC11 HDHD3 HEMGN HIPK1 HIPK2 HRH1 HSD3B7 HYAL3 ICAM4 IER5L IFRD2 IFT57 IGF2BP2 IK IL18RAP IL33R IL40 IL5RA IMPA2 ITLN1 ITSN1 JOSD2 JUN KAT2B KCNMA1 KEL KIF25 KIT KLF1 KLHDC8B LAMA3 LAMP3 LCN2 LDB3 LIPN LOX LYSMD2 LZTFL1 MACO1 MARCHF8 MARK3 MBNL3 MBOAT2 MCEMP1 MICAL2 MIMS2 MINDY4 MKRN1 MKS1 MMP15 MMP2 MPP2 MSC MSR1 MT1X MXI1 MYH10 NAP1L5 NATD1 NBL1 NBN NCAM1 NCKAP5 NCOA4 NDUFAF2 NEDD4L NFIA NFIX NHLRC2 NIBAN3 NOL3 NOSTRIN NPRL3 NQO1 NR5A1 NSG2 NUDT4B OAF OAZ1 OR2W3 OSBPL10 OSGIN1 P4HTM PAQR9 PBX1 PC PCMTD1 PDCD10 PDCD1LG2 PGA4 PHOSPHO1 PIK3R6 PIM3 PINK1 PIP4K2A PIP5K1B PKHD1L1 PKIB PKIG PKLR PLA2G15 PLAC8 PLCL2 PLD4 PLVAP PNPLA2 POC1B PPM1A PRDX2 PRPF18 PSMD9 PTGDR2 PTGR1 PTPN13 PTS PYURF R3HDM4 RAB3IL1 RAB5A RANBP10 RAP1A RAP2A RHBDD1 RHD RHOBTB2 RIN1 RIOK3 RMND5A RNF10 RNF152 RNF182 RPGR RTN1 RWDD3 S100A16 S100A2 S100A8 S100A9 SAV1 SELENBP1 SELENOK SERPING1 SESN3 SGIP1 SIGLEC10 SLC14A1 SLC16A1 SLC16A10 SLC22A4 SLC25A38 SLC25A39 SLC43A1 SLC44A3 SLC4A1 SLC7A5 SLFN14 SMIM5 SNCA SOCS1 SOCS3 SOX6 SPATS2L SPECC1 SPON1 SPTA1 SPTB SQLE SRD5A1 SREBF1 ST8SIA1 STK17A STMP1 STRADB STXBP6 SULF2 TAL1 TARS3 TAX1BP1 TBC1D26 TCF7L1 TECTA TENT5C TESC TEX2 TFDP2 TFEC THAP10 THBS4 TLR9 TMC4 TMEM273 TMEM60 TMEM63C TMOD1 TNFRSF11A TNS1 TOR1A TOX2 TPT1 TRAK2 TRIB3 TRIM10 TRIM58 TRIM59 TRPM2 TSKS TSPAN7 TSPO2 TUBB2B TXNDC16 UBALD1 UBB UBE2H UBE2O UBFD1 UBXN6 UROS USP15 VASH1 VIPR1 VIPR2 VMP1 WIPI1 XCL2 XK YPEL4 ZBTB44 ZER1 ZMAT2 ZMYND15 ZNF33A ZNF423 ZNF684 ZNF726 ZNF831 ZSCAN12 ZSCAN16 ZSCAN31

Column: Table3.xlsx-DDE_unvaxelitecontroller_v_unva-Gene
Genes (102): ACTA1 ADGB ADH1B ADIRF APOBEC3H APOL6 BCL6B BNIP5 C1R CA3 CAMK2B CATSPER1 CBLC CCDC180 CCDC63 CDH15 CHAD CLDN3 CMPK2 CNBD2 COL6A3 CSPG5 DDTL DNAH6 DPT DUSP19 EFNB2 ELAPOR2 EPHB4 EXOC3L2 FAM47E FGF2 FIGLA FRAS1 GAS2L3 GATA6 GLDN GREB1 H2BC12L HECTD2 HMCN1 HSPD1 ID1 IFIT1 IFT56 IL12B IL15RA IL5 ISG20 JUP KCNA5 KIF11 KIF24 KIF5C LMOD2 LRRN2 MAJIN MLF1 MT2A MYBPH MYLK2 MYOZ1 NRAP P2RY14 PHKG1 PIR PLD6 POPDC2 PRKN RAD54L RAPGEF5 REEP2 RGL3 RNASE10 RNF208 RSAD2 SDC1 SHISA2 SHISA4 SHISA8 SHISAL2A SKA3 SLC25A21 SMIM17 SMIM5 SMOC1 SORCS2 SPAG4 SPARCL1 STC2 TEAD3 TNXB TRABD2A UNC5A VASN WASF1 WWC1 XIRP2 ZBED2 ZBP1 ZNF662 ZNF669

Column: Table4.xlsx-DDE_vaxelitecontroller_v_vaxpro-Gene
Genes (190): ABTB2 ADORA2B AGPAT1 ALDOA ALG6 ALOX5AP ANO10 AOAH ARHGAP25 ARHGEF5 ARID3A ARID3B ARL14EP ASF1B ATAD1 ATG2A ATG7 ATP6AP1 ATP6V0D1 BASP1 BTG2 BUB3 C19orf38 C5AR2 C6orf89 CALM3 CARD6 CASS4 CCDC66 CCM2 CCNJL CD14 CD300LB CENPK CEP19 CFP CHST11 CHST2 CKAP4 CMIP CPNE2 CRISPLD2 CUX1 DESI1 DGCR2 DGKG DNM2 DUSP1 FCGRT FOS FOSL2 FPR1 FUCA1 FURIN G6PD GATAD2A H3-3B HCLS1 HDAC5 HECW2 HERPUD1 HIBCH HLX HMGN3 IL16 IL6R IP6K1 ITPRIP JAML JDP2 KCNAB2 KCNE3 KDM4B KIAA0513 LASP1 LGALS3 LILRA5 LIMK2 LMTK1 LRRC4 LTB4R MAP3K3 MAPKAPK2 MEPCE MID1IP1 MINDY3 MOCS2 MSRB1 MTCH1 MTERF2 MYD88 MYO1F NCF1 NCF2 NDEL1 NDRG1 NECTIN1 NEDD9 NEU1 NFAM1 NLRX1 NOL11 NUAK2 ODR4 PADI4 PAK1 PGD PI16 PISD PLBD1 PLEKHG3 PLEKHM1 PLPPR2 PPM1F PPP1R10 PRMT2IP PSME3IP1 PTAFR PTPA PXN QPCT RAB3D RAF1 RALB RARA RASSF2 RASSF5 RAVER1 RETREG1 RFLNB RNASET2 RNF103 RNF130 ROPN1L RPP30 RXRA SAMD4B SEC14L1 SELPLG SESN2 SIPA1L2 SLA SLC22A15 SLC29A3 SLC35A1 SLC35E3 SLC43A2 SMAP2 SNN SORT1 SQOR SQSTM1 ST6GALNAC2 STK10 SYK SYTL3 TBC1D1 TFEB TKT TMEM126B TMEM127 TMEM243 TNFRSF1A TOM1 TP53I11 TPD52L2 TREM1 TSC22D3 TSC22D4 TSPAN33 TTC14 TTYH3 UBE2R2 UCMA UTP15 VAMP4 VDR VSIR WBP1L WFS1 WWP2 XKR8 XPO6 ZBED1 ZDHHC18 ZFYVE1 ZNF316 ZNF746 ZSCAN25 ZSWIM4

Column: Table5.xlsx-DDE_grp2_on_grp3-Gene
Genes (254): AADAT ADAM11 ADGB AKR1B10 ALPK2 ALPL APOBEC3B APOL2 APOL6 ARG1 ARHGAP29 ARHGAP44 ARHGEF15 ARMCX1 AXL BAHCC1 BATF2 BEND6 BTNL8 C17orf67 C19orf33 C1QTNF4 C1QTNF9B C1R C8orf88 C9orf50 CA4 CACNA1D CADM4 CASP5 CAV2 CBX2 CCDC70 CCDC92 CCL3L1 CCL8 CD14 CD274 CD300E CD34 CDCA3 CDH1 CDH20 CDKN2B CFB CHRFAM7A CIMAP1B CMA1 CMTR1 COL21A1 CPEB3 CSRP2 CST7 CUEDC1 CXCL1 CXCL11 CXCL6 CXCL9 CXCR6 CYP26C1 CYP2J2 DBF4B DDX60 DDX60L DHCR7 DHX58 DISC1 DPYS DQX1 DTX3L EHF EIF2AK2 EPHB1 EPSTI1 ESPN ESPNL ETV7 EXOC3L2 EXT1 FAM222A FBXO39 FCN3 FGF9 FGGY FHAD1 FLRT2 FLT4 FMNL2 FOXJ1 GBP3 GBP7 GCH1 GFPT2 GK3 GPD1 GSG1L GZMA GZMB H1-4 HCST HELZ2 HERC5 HMCN1 HPD HPN IFI27 IFI35 IFI44 IFI44L IFI6 IFIT2 IFIT3 IFIT5 IGF2BP1 IL17RC IL1RN IL22RA2 IMPG2 IRF7 ISG15 JUP KCNMA1 KCTD14 KEL KLF15 LGALS3BP LGALS9 LIG1 LRRC26 LRRC3 LRRC46 MACC1 MAJIN MAP6 MATN2 MGAT5B MICALL2 MIPOL1 MMP11 MR1 MS4A3 MX1 MX2 MYO18B MYO7B NAV3 NBN NCR3 NECTIN3 NFILZ NID2 NPFFR1 NR2E1 OAS2 OAS3 OASL OR6N1 P2RY14 PAK6 PAQR8 PARP14 PARP9 PDCD1LG2 PEF1 PIDD1 PIERCE1 PIPOX PKN3 PKP1 PLA2G4C PLD5 PLPP1 PML PRDM14 PRKCE PRKG2 PRODH PSMC6 PSME2 RAB44 RASAL2 RASGEF1B RASSF6 REM2 RETNLB RGL1 RHBDF2 RHBDL1 RIGI RIN2 RNASE3 RND3 RNF182 RNF213 RPL18A RSAD2 RSPH10B RXRG SEMA3A SERPINA5 SERPINB6 SERPING1 SHROOM4 SLC16A14 SLC1A1 SMIM17 SMKR1 SMO SMPDL3B SOCS1 SOX15 SPIN4 SPTLC2 ST8SIA5 STAP1 STAT1 STAT2 SWI5 SYNE2 SYNPO2 SYT14 TCF4 TENT5A TFPI2 THSD7A TIFA TLCD2 TLR7 TMEM163 TMEM217 TMEM51 TNFSF10 TNFSF15 TP53I3 TRIL TRIM16 TRIM21 TRIM25 TRIM69 TYMP UBE2L6 UBE2QL1 UNC45B UPK2 UTF1 VAPB WARS1 WASF1 WDR31 XAF1 XCL2 XPNPEP2 ZNF385C ZNRF3
